Paper: PMC12804376
Gene lists read by software from the paper's tables and supplementary files (Rummagene). Names were converted to human gene symbols, whatever the organism studied; row order is not kept.

Column: BLOODA_ADV-2025-017721-mmc1.pdf-0-Unnamed_0
Genes (56): NRAS, H1-4, MKI67, DIS3, CCND1, CUL4B, MAML2, KRAS, NFKB2, KDM6A, CDKN2C, ATM, HUWE1, IDH1, TENT5C, CD38, TRAF2, TRAF3, ATR, CREBBP, DNMT3A, IRF4, XBP1, LRP1B, RB1, TET1, CYLD, PRKD2, IKZF4, DDB1, NFKB1, BRAF, TNFRSF17, PTPN11, ACTG1, SP140, ZFHX4, MAP3K14, SAMHD1, SF3B1, ROBO1, TP53, MYC, EGFR, BIRC3, PRDM1, EZH2, FGFR3, DUOX2, WWOX, EGR1, IKZF3, CUL4A, EP300, CRBN, TET2
